Paper: PMC6284106
Gene lists read by software from the paper's tables and supplementary files (Rummagene). Names were converted to human gene symbols, whatever the organism studied; row order is not kept.

Column: mmc1.docx-2-
Caption: Multimedia component 1
Genes (5): CD27, CD4, CD8A, FOXP3, NCAM1

Column: mmc1.docx-4-CD3
Caption: Multimedia component 1
Genes (5): CD4, CD8A, FOXP3, NCAM1, PTPRC
